Gene lists read by software from the paper's tables and supplementary files (Rummagene). Names were converted to human gene symbols, whatever the organism studied; row order is not kept.

Genes (93): AIF1, ANKRD22, ANPEP, APOC1, APOC2, APOE, AQP9, ATF3, C1orf162, CA12, CALHM6, CCL18, CCL2, CCL3, CCL8, CD4, CLEC7A, COL14A1, COL7A1, COXFA4L3, CSF3R, CTSC, CTSL, CXCL10, CXCL9, CYBB, DRAM1, FADS1, FAM90A1, FCER1G, FCGR3A, FPR1, FPR3, FTH1, G0S2, GBP5, GEM, GFPT2, GZMB, HK3, HSD11B1, HSPB6, IDO1, IFI30, IFI6, IGF1, IGSF6, IL18, IL33, IL6, IL7R, ISG15, JCHAIN, LAIR1, LILRB2, LILRB4, LYZ, ME1, MGP, MMP1, MMP12, MT1E, MT1F, MT2A, MYDGF, NR4A1, PI15, PILRA, PLA2G7, PLAU, PSAP, S100A8, S100A9, SDC4, SECTM1, SERPINA1, SFRP2, SLAMF8, SLC39A8, SLC7A7, TAF11L6, TCN2, TDO2, TFEC, TLR2, TMEM158, TNC, TNFAIP6, TNXB, TYMP, TYROBP, UBD, ZBTB16
Column: 262_2025_3968_MOESM1_ESM.docx-2-gene

Genes (127): ACTA2, ADIRF, AFF2, AICDA, ANKRD55, AREG, ARHGAP22, BANK1, BGN, BORCS8-MEF2B, C4BPA, CADM3, CAPN6, CAVIN1, CCDC3, CCDC80, CCL17, CCL2, CCL20, CCL8, CCR6, CD19, CD1C, CD1D, CD209, CD5L, CDK5R1, CEMIP, CHI3L1, CLEC10A, CLEC4G, CLEC4M, CMPK2, CNR2, COL1A1, COL1A2, CR1, CSF3, CXCL10, CXCL11, CXCL13, CXCL2, CXCL5, CXCL9, CXCR5, DPEP1, EHD2, ELL3, EPHA1, F5, FAM153A, FAM177B, FBLN1, FCAMR, FCER2, FDCSP, FHIT, GNLY, GOLGA7B, GZMB, HELZ2, HERC5, HERC6, IFI44, IFI44L, IFI6, IFIT1, IFIT2, IFIT3, IGFBP4, IGLL5, IL22RA2, IRX3, ISG15, LBP, LEF1, LTF, LYVE1, MAL, MAN1C1, MARCO, MGP, MME, MT-CO2, MT-ND5, MX1, MX2, MYL9, NDRG4, NELL2, NPPC, NTS, NUGGC, OAS1, OAS3, OASL, PLA1A, POSTN, PTGS2, RASIP1, RELN, RGS13, RSAD2, S100A3, S100A8, SDC1, SELE, SEMA3D, SERPINA5, SERPINA9, SERPINE1, SERPINE2, SHANK3, SIGLEC1, SOD3, SOX9, SPAG4, SPARCL1, STAB2, SUGCT, TAGLN, TLR10, TMIGD2, TNFRSF13C, TSPAN7, USP18, XBP1
Column: 262_2025_3968_MOESM1_ESM.docx-4-gene

Genes (37): AEBP1, APOE, C3, CCL5, CCN1, CCR7, CD52, CEBPD, CFLAR, COL1A1, COL1A2, COL3A1, CTSD, CXCL13, DCN, EEF1G, FCRL5, FN1, FOXP1, GRHPR, IRF4, ISG15, LDHB, MMP2, MS4A1, PAX5, PIM2, PMAIP1, SEC11C, SMARCA2, SPARC, SPP1, SULF1, TFRC, TIMP3, TNFRSF13B, TPM1
Column: 262_2025_3968_MOESM1_ESM.docx-7-gene

Genes (487): ACADSB, ACR, ACSBG1, ACSL5, ADA2, ADD1, ADNP, AGGF1, AHCYL2, AIDA, AK7, AKTIP, ALKBH8, AMD1, AMPH, ANAPC15, APOBEC3C, APOBEC3G, APOC1, APOL5, APOO, ARHGEF5, ARMC5, ARMCX1, ARPP21, ARSL, ASMTL, ATF7, ATG12, ATN1, ATP1A1, ATP5IF1, ATP9B, ATPAF2, ATRIP, AZU1, B4GALT5, BCL2L11, BLOC1S2, BRD4, BRF1, C11orf71, C17orf58, C1QL2, C1RL, C1orf94, C22orf15, C8orf48, C8orf76, CAAP1, CACNB1, CACYBP, CAGE1, CALR, CAMKMT, CAMP, CAPNS2, CAPS, CAST, CCDC124, CCDC125, CCDC38, CCDC93, CCNDBP1, CCNE1, CCSAP, CD207, CD40LG, CD58, CDC14B, CDCA8, CDRT15L2, CEBPA, CEP89, CHAMP1, CHD5, CHURC1-FNTB, CIMAP1D, CLDN14, CLVS1, CNTLN, COL10A1, COL1A2, COMMD5, CORO6, COX14, CP, CRAT, CRB3, CSNK2A2, CYCS, CYP1B1, CYP27A1, DAB2, DAZAP1, DCUN1D2, DDIT4, DDRGK1, DDX1, DDX4, DEFB107A, DEFB121, DEFB131A, DEFB134, DENND1B, DHRS1, DIDO1, DNAJB12, DNAJC17, DNAJC27, DNAL1, DNMT3A, DOK1, DPY19L2, DRC11, DSN1, DTD1, ECM1, EIF3G, ELF2, ELF3, ELF5, ELFN2, ELOVL7, EMC8, EME1, ENTR1, EPB41L3, EPB41L4A, EPHA7, EPHX3, ERCC8, ERV3-1, EXOSC1, FAAH2, FABP9, FAM168A, FAM50A, FBXL20, FBXL6, FERMT1, FHIP1B, FKBP5, FOXK2, FOXRED2, FPGS, FRG1, FRMD8, FSIP1, FURIN, FZD3, GABPB2, GAGE10, GAGE2A, GAGE2D, GAGE4, GALM, GAMT, GCKR, GEN1, GFM2, GINS2, GINS4, GLMN, GLYATL2, GLYR1, GNAQ, GPD1, GRAP2, GRB7, GRK7, GTF3C2, GUCA1B, H1-5, H2AZ2, H3C15, H4C1, HES1, HES2, HEXIM1, HHIP, HIKESHI, HLA-G, HMGN2, HNRNPD, HOXA3, HOXD11, HPCAL4, HPGD, HR, HVCN1, IARS1, ID4, IDO1, IDO2, IFIH1, IL2RA, IMPACT, INF2, IPO5, IPPK, IST1, JUNB, KCNK1, KIAA0586, KIF2C, KIR3DL1, KLF14, KLF16, KLHL20, KLHL36, KLKB1, KPNA2, KRABD4, KRR1, KRT17, KRT74, LANCL1, LCN1, LIMK2, LIN7B, LIPF, LITAF, LNP1, LPAR2, LPL, LRR1, LTB, LYG2, LYSMD2, MAGEA1, MAGEA11, MARCKSL1, MASTL, MAX, MBL2, MCM2, MECOM, MED24, MED4, MED8, MEIOC, MFAP3, MGP, MIA2, MICAL3, MMP16, MMRN1, MORN2, MRPL16, MRPS31, MS4A5, MSMP, MSRB2, MTX2, MYBPHL, MYCL, MYT1L, NAP1L3, NAPRT, NAV3, NAXE, NBPF3, NCOA4, NDN, NEDD4L, NEK5, NELFCD, NFATC2, NFU1, NFYC, NHLRC4, NHSL2, NIPAL4, NKX6-1, NLN, NODAL, NOL12, NPIPA8, NPM1, NR1H3, NSL1, NUBPL, NUF2, NXF1, NXPH4, NYX, OLFML2B, OPTN, OR13C8, OR52I1, ORAI1, ORC4, OSBPL5, PABIR3, PAIP1, PAIP2, PAK1, PAK1IP1, PANX1, PAPSS1, PAQR8, PBX3, PCDH17, PDK1, PDS5B, PELI1, PFKFB2, PHLDA1, PIM1, PKN2, PLD3, PLP1, PLPP1, PNKD, PNMA6A, POLR2F, POTEE, PPIAL4C, PPM1B, PPP1R10, PPP1R2, PRAG1, PRAMEF22, PRCC, PREPL, PRKAB2, PROCR, PRSS36, PRUNE2, PSME3IP1, PSORS1C2, PSTPIP1, PTP4A2, PTPN21, PTTG1IP, PUF60, PURA, PWWP3B, PYM1, RAD51D, RALGAPA1, RARRES2, RASGRP3, RASL10B, RASSF5, RBBP5, RBM42, RBPJ, REG1B, RELB, REX1BD, RING1, RIPPLY3, RNASE12, RNASE13, RNGTT, ROS1, RPA2, RPS6KA4, RSAD2, SAA2, SAE1, SAR1B, SATB1, SCRIB, SCX, SEC23B, SEMG1, SERPINA11, SETD4, SFR1, SFXN1, SH2D2A, SH3BGR, SH3BGRL, SH3D19, SIAH2, SIN3B, SLC13A1, SLC13A3, SLC16A1, SLC16A2, SLC25A25, SLC34A3, SLC35F5, SLC50A1, SLC5A12, SLC6A20, SLCO4C1, SLITRK1, SMG6, SMU1, SNX19, SNX2, SOCS4, SORBS1, SOX3, SOX9, SPAG11A, SPAG7, SPAG8, SPC24, SPIN2A, SPRR2E, SPRR4, SRP54, STK11IP, STOX1, SUFU, SYT12, SYT13, TAF11, TAF1C, TAFA3, TBCD, TERF2, TEX11, TFIP11, TMA16, TMEM107, TMEM170A, TMEM61, TNF, TNFRSF12A, TOP3B, TOR2A, TOX, TOX4, TP53, TPD52, TPGS1, TRAF2, TRAPPC3, TRAT1, TRIM39, TRIM40, TRPM3, TSC1, TSPAN13, TSPY3, TSPYL2, TTC17, TUBA4A, TUBD1, TXNL4B, UBAP2, UBP1, ULK1, UNCX, USF1, USP5, VANGL2, VAT1L, VCAN, VEGFC, VMA21, VPS53, VSIG1, VSIG8, WBP11, WFDC12, WWC1, WWP2, YBX3, YIPF1, YJU2B, YTHDC1, ZC3H18, ZCCHC7, ZFAND4, ZFAND6, ZHX1-C8orf76, ZIM2, ZNF133, ZNF185, ZNF382, ZNF398, ZNF418, ZNF503, ZNF529, ZNF626, ZNF687, ZNF691, ZNF746, ZNF772, ZNF783
Column: 262_2025_3968_MOESM1_ESM.docx-10-Name

Paper: PMC11861843
